Gene lists read by software from the paper's tables and supplementary files (Rummagene). Names were converted to human gene symbols, whatever the organism studied; row order is not kept.

Genes (6): CDC73, FAT1, MTOR, PTCH1, RECQL4, SOS1
Column: fonc-14-1349610.nxml-Table_1-Mutated_gene

Genes (34): AIP, ARID2, ATM, AXL, BAX, BMPR1A, BTG2, CDC73, CDK8, CDKN2C, CHEK2, CTNNB1, CYP2A13, CYP2D6, DENND1A, DPYD, EPHA5, ERCC2, ETV4, EZH2, FANCF, FBXW7, FH, FOXL2, GATA3, GREB1, GSTM4, HLA-A, IDH2, IFNGR2, INPP4B, JUN, KITLG, KRAS
Column: Table_1.docx-0-Supplementary_Table_1_437_cancer-associated_genes_included_in_NGS_5

Paper: PMC10870146
